Paper: PMC11910472
Gene lists read by software from the paper's tables and supplementary files (Rummagene). Names were converted to human gene symbols, whatever the organism studied; row order is not kept.

Column: 12672_2025_Article_2034.nxml-Table_1-Gene
Genes (6): APOE FGF1 FGF7 IL18 STAT1 TIMP1
